Paper: PMC11342534
Gene lists read by software from the paper's tables and supplementary files (Rummagene). Names were converted to human gene symbols, whatever the organism studied; row order is not kept.

Column: 12964_2024_Article_1788.nxml-Table_1-Gene
Genes (10): ABCA1, ABCC2, ABCG2, CD24, IL6, MITF, NANOG, NRAS, SNAI2, SOX10
